Gene lists read by software from the paper's tables and supplementary files (Rummagene). Names were converted to human gene symbols, whatever the organism studied; row order is not kept.

Genes (14): IL1RN IL7 IL4 IL6 CXCL10 IL10 VEGFA IL13 CCL5 IL9 IL17A IL2 IL15 IL5
Column: jcm-12-03142.nxml--Cytokines
Caption: The degree of correlation and statistical significance of each analyzed cytokine are summarized in **Table 3**  Cytokine level correlations with age, IOP, and number of topical medications in the PCG groupIL-1bIL-1raIL-2IL-4IL-5IL-6IL-7IL-8IL-9IL-10IL-12IL-13IL-15IL-17AEotaxinFGF basicG-CSFGM-CSFIFN-γIP-10MCP-1(MCAF)MIP-1𝛼PDGF-bbMIP-1βRANTESTNF-𝛼VEGF

Paper: PMC10178937
